Paper: PMC12230405
Source: Rummagene, which extracts columns of genes from supplementary tables. Genes are given as human symbols even where the study used another organism, and not in the table's order.

Column: pnaf022_supplementary_data.docx-4-
Genes (19): FAU HTR1E PSMD1 RPS13 RPS15 RPS16 RPS17 RPS18 RPS19 RPS20 RPS21 RPS23 RPS24 RPS25 RPS26 RPS27 RPS28 RPS29 RPS5
